Paper: PMC13591468
Gene lists read by software from the paper's tables and supplementary files (Rummagene). Names were converted to human gene symbols, whatever the organism studied; row order is not kept.

Column: Table1.xlsx-Family_Wide_Coverage-Official_symbol
Genes (39): AARS1, AARS2, AIMP1, AIMP2, CARS1, CARS2, DARS1, DARS2, EARS2, EPRS1, FARS2, FARSA, FARSB, GARS1, HARS1, HARS2, IARS1, IARS2, KARS1, LARS1, LARS2, MARS1, MARS2, NARS1, NARS2, PARS2, QARS1, RARS1, RARS2, SARS1, SARS2, TARS1, TARS2, VARS1, VARS2, WARS1, WARS2, YARS1, YARS2
